Paper: PMC8851870
Source: Rummagene, which extracts columns of genes from supplementary tables. Genes are given as human symbols even where the study used another organism, and not in the table's order.

Column: 13148_2022_1236_MOESM9_ESM.xlsx-affected_by_masculinizing_GAHT-Unnamed_2
Caption: 12,516 DMPs (mean Δβ > 0.05) were identified on the X chromosome, of which **9**  Additional file 9: Table S9. Sex-specific DMPs affected by GAHT
Genes (12): TRERF1, GPC6, FOXJ3, HLA-DPA1, HOXA13, MTMR7, EPS8, SEPHS1, JADE1, CBFA2T3, ABR, PRR4

Column: 13148_2022_1236_MOESM9_ESM.xlsx-affected_by_feminizing_GAHT-Unnamed_2
Caption: 12,516 DMPs (mean Δβ > 0.05) were identified on the X chromosome, of which **9**  Additional file 9: Table S9. Sex-specific DMPs affected by GAHT
Genes (13): SUPT3H, DMTN, CD247, MCF2L2, CBFA2T3, PZP, KCNE1, FAM107B, CLEC3A, BCAS3, ABR, RERE, TRERF1

Column: 13148_2022_1236_MOESM6_ESM.xlsx-Sheet1-Unnamed_2
Caption: transgender women showed loss of DNA methylation (Fig. 1B). Only a small overlap of **6**  Additional file 6: Table S6. 64 DMPs that overlap between transgender women and transgender men 12-month comparisons
Genes (38): MSL2, RUSC2, IL21, PDLIM2, PHACTR1, PSD3, RFTN1, ADSS1, SYNGAP1, RSRC1, TRERF1, TBX2, TYK2, PYGM, SYCE3, FNIP2, PRKCB, SUPT3H, PRPF39, CDH12, CMYA5, ABI2, RAB3C, CBFA2T3, UBE2H, ABR, APBB2, NCAM1, IGF1R, INTS6L, CRYBG2, GRIK1, PLEC, CDH26, DISP3, SH2D3C, CHD6, EXOC2
